Paper: PMC9366220
Source: Rummagene, which extracts columns of genes from supplementary tables. Genes are given as human symbols even where the study used another organism, and not in the table's order.

Column: Table_1.docx-0-NRG
Caption: the necroptosis genes and the IncRNAs (Figure 2C). More details can be found in **Appendix D1**  (Table 1): Correlation of necrotizing apoptosis-a genes with IncRNA  Click here for additional data file
Genes (54): TNF SIRT3 TRIM11 STAT3 LEF1 AXL SIRT2 TRAF2 TLR3 HSPA4 ITPK1 GATA3 FAS USP22 RNF31 SQSTM1 DNMT1 CFLAR TARDBP DIABLO PANX1 TNFSF10 TSC1 TNFRSF1A IDH2 SPATA2 MLKL BRAF KLF9 ALK MYCN MAP3K7 TNFRSF1B PLK1 RIGI MPG ATRX MYC BNIP3 CYLD ZBP1 APP CDKN2A FADD BCL2 RIPK1 SIRT1 BACH2 CASP8 FASLG SLC39A7 HSP90AA1 STUB1 RIPK3

Column: Table_4.docx-0-Genes
Caption: Furthermore, we obtained a profile of 67 necroptosis-associated genes combining previous reports on necroptosis (**Appendix T1**)  (Table 4): Necroptosis-Associated gene catalog and references  Click here for additional data file
Genes (67): ID1 TNF SIRT1 ITPK1 BRAF DIABLO FADD TNFSF10 BCL2 KLF9 RIGI FLT3 RIPK1 EGFR AXL IDH1 BACH2 HDAC9 RIPK3 CFLAR TNFRSF1B LEF1 CD40 RNF31 CYLD ZBP1 CDKN2A TARDBP SIRT2 TSC1 USP22 MLKL GATA3 TNFRSF1A SLC39A7 TNFRSF21 BCL2L11 MYCN HAT1 PANX1 ALK STUB1 DNMT1 TLR3 IPMK IDH2 BNIP3 SQSTM1 SIRT3 SPATA2 MAP3K7 TRAF2 MPG TRIM11 FASLG CASP8 FAS PLK1 MYC MAPK8 TERT HSP90AA1 OTULIN ATRX HSPA4 APP STAT3
